Gene lists read by software from the paper's tables and supplementary files (Rummagene). Names were converted to human gene symbols, whatever the organism studied; row order is not kept.

Genes (7): TLR4, CCL20, CCL5, IL10, IL6, IL1A, LBP
Column: pone.0123942.s002.docx-0-Gene
Caption: twice from two independent cDNA preparations. Reverse transcription and amplification primers are listed in **S1 Table**  Primers for RT-qPCR.(DOCX)  Click here for additional data file

Paper: PMC4393131
